Paper: PMC6540739
Gene lists read by software from the paper's tables and supplementary files (Rummagene). Names were converted to human gene symbols, whatever the organism studied; row order is not kept.

Column: fonc-09-00420.nxml--Affected_gene_s
Caption: system, resulting DNA lesions and hypersensitivity toward genotoxic agents highly differ between these syndromes (**Table 1**)  Comparison of typical features of various genome instability syndromesTwenty-one genes (FANCA to FANCU)NBNNine genes (DDB2, ERCC1-5 POLH, XPA, and XPC)BLMWRNATMSPRTN
Genes (5): SPRTN, NBN, ATM, BLM, WRN
